Gene lists read by software from the paper's tables and supplementary files (Rummagene). Names were converted to human gene symbols, whatever the organism studied; row order is not kept.

Genes (6): DIO3 ACKR2 MAB21L3 UBA7 CENPX DIO2
Column: fnins-15-738268.nxml--Datasets; fnins-15-738268.nxml--EEG_datasets
Caption: LMPROJ and STL are used for comparative experiments. The results are shown in Tables 4–**6**  Experimental results of eight classifiers in the KPCA viewD1D2D3D4D5D6D7D8D9D10

Paper: PMC8462357
